Gene lists read by software from the paper's tables and supplementary files (Rummagene). Names were converted to human gene symbols, whatever the organism studied; row order is not kept.

Genes (5): C9orf72, FUS, GRN, TBK1, VCP
Column: 41591_2024_2937_MOESM3_ESM.pdf-16-Mutations_n_34

Paper: PMC11186765
